Paper: PMC6975560
Gene lists read by software from the paper's tables and supplementary files (Rummagene). Names were converted to human gene symbols, whatever the organism studied; row order is not kept.

Column: pgen.1008538.s020.xlsx-Sheet1-Gene_Name
Caption: for HCASMCs and HCAECs, respectively, that passed 0.05 FDR correction at the gene level (**S3 Table**)  Summary of sQTL results that colocalize with GWAS loci for vascular disease for both primary culture data form HCSMACs and HCAECs and for GTEx arterial tissue (CA = coronary artery, TA = tibial artery).Each row represents an association statistic between a SNP and a local splicing variation (LSV) within a gene. SNP-gene pairs are filtered such that if a SNP is found to associate with multiple LSVs in the same gene, only the most significant association is reported. It is expected that LSVs within the same gene may highly correlated. The full sQTL output for all tests is attached as supplemental file (S3 File) and includes all SNP-LSV pairs passing the indicated significance threshold even in cases where the SNP associates with multiple LSVs in the same gene.(XLSX)  Click here for additional data file
Genes (16): ADAMTS7 C1orf54 CFDP1 DNM2 ECM1 HECTD4 LIPA LRP1 MEF2D NCOA7 PLTP PRPF3 RNF213 STAT6 TARS2 YAP1

Column: pgen.1008538.s021.xlsx-Sheet1-GENE
Caption: HCASMCs (Fig 2B). ASE was shared across cell types at 27 SNPs (21 genes) (**S4 Table**)  ASE in heterozygous HCASMC and HCAEC lines.Table includes the position of all SNPs that showed ASE, corresponding gene annotation, cell type in which ASE was observed, whether this was a GTEx eGENE or GWAS colocalization site, and the average number of reads obtained for the major or reference (REF) and the minor or alternate (ALT) alleles. GTEx eGene tissues: A = Artery_Aorta; C = Artery_Coronary; T = Artery_Tibial. GWAS colocalization traits: CAD = Coronary Artery Disease; MIG = Migraine.(XLSX)  Click here for additional data file
Genes (204): ABI3BP ACCS ADA2 ADAM17 ADGRL4 AFF1 ALCAM ALDH9A1 ALG11 AMMECR1L ANKRD36B APIP APOD ARHGEF12 ARMC10 ARRB1 ATAD3A ATP1B1 ATP8A1 B3GLCT BAK1 BCR C19orf33 C1D C5orf46 CADM3 CASP1 CCDC8 CCZ1B CFI CLDN11 CLEC1A CLIP1 CMKLR2 CNTNAP3B COL1A2 COL25A1 COLEC12 CSTA CTNNAL1 CXCL16 CXCL5 CYB5A CYBRD1 CYP1A1 DCBLD2 DDR2 DEMA1 DENND4B DLGAP4 DNAJC15 DPYSL4 DYNC2LI1 EIF3F EMILIN2 ENGASE EPB41L3 EPHA5 ETS2 FAM120B FGF7 FMO2 FOXN3 FRG1 G3BP2 GAA GARRE1 GBP3 GEMIN2 GIMAP7 GIPC2 GJA4 GNA11 GOLGA8A GPSM1 GPX7 GSTT2 H6PD HACD4 HERC3 HK2 HMOX1 HNRNPA1L2 IL33R INPP5F IST1 ITGBL1 JMJD7-PLA2G4B KANSL1 KAT7 KCTD20 KLRG1 LACC1 LAMB3 LAMC1 LIPG LPXN LRMDA LTF MAGI1 MANBA MAP2K7 MED11 MED24 METTL27 METTL2B MFGE8 MGLL MGMT MLIP MMP1 MORN4 MRPL13 MRPL21 MTHFD1L MTRF1L MX1 MYH13 NBPF12 NCOR2 NDST1 NDUFS1 NMI NPIPB3 NUDT4 NXN OAS1 OAS3 OXTR PDLIM3 PELP1 PHLDB1 PHLDB2 PNMA2 PNMA8A PODN PPA2 PPFIBP1 PTGFRN PTPRB RAB12 RABL2A RBM23 RCN1 RFWD3 RFX5 RIMKLB RMI2 RPL14 RPL36AL RPL8 RPS12 RPS23 RPS3A RUMY4 SAMD4B SCAMP5 SCLY SDHAF4 SEMA6D SERBP1 SERPINB10 SERPINB2 SFRP1 SFRP4 SHC2 SIRAL2 SIRPA SIRT5 SLC16A9 SLC2A5 SLC38A1 SSR3 ST3GAL6 STIL SULF1 SULT1A1 SULT1B1 SUSD5 TBC1D2B TBCD TCEA1 TCF21 TENM3 TES TFAP2A THEM4 TMEM200A TMEM233 TMEM67 TPM1 TRAPPC13 TRIM2 TRIM38 TSPAN13 TTC12 TUBG2 UFL1 USP18 VWA5A ZC3HAV1 ZNF621 ZNG1F ZSCAN31

Column: pgen.1008538.s002.xlsx-Sheet1-ensembl_gene_id
Caption: meeting strict filtering criteria (log2 (fold change) ≥2, adjusted p-value ≤ 0.001, Fig 1D, **S2 File**  Differential gene expression.Differential Gene Expression file includes the list of genes that are differentially expressed between HCAECs and HCASMCs with |log2(fold change)|>2 and adjusted p-value < 0.001.(XLSX)  Click here for additional data file
Genes (1893): A2M ABCA1 ABCA3 ABCA4 ABCA8 ABCA9 ABCB1 ABCB11 ABCB4 ABCC9 ABI3 ABLIM1 ABTB2 ABTB3 ACADL ACAP1 ACE2 ACKR1 ACOX2 ACP3 ACR ACSL5 ACSS1 ACSS3 ACTA2 ACTG2 ACVRL1 ADAM12 ADAM19 ADAM33 ADAMTS1 ADAMTS12 ADAMTS17 ADAMTS19 ADAMTS2 ADAMTS9 ADAMTSL2 ADAMTSL3 ADAMTSL4 ADAMTSL5 ADAP1 ADCY4 ADCY5 ADCY7 ADD2 ADD3 ADGRB2 ADGRD1 ADGRE2 ADGRE5 ADGRF4 ADGRF5 ADGRG1 ADGRG4 ADGRL3 ADH1A ADH1B ADH4 ADH6 ADM2 ADORA1 ADORA2B ADPRHL1 ADTRP AEBP1 AFAP1L1 AFAP1L2 AFF2 AFP AGBL2 AICDA AIF1L AK5 AKAP6 AKR1C1 AKR1C2 ALDH1A1 ALDH1A3 ALDH1L2 ALDH3A1 ALDH3B1 ALDH5A1 ALDOC ALKAL2 ALPK2 ALPK3 ALPL AMPD3 ANGPT1 ANGPT2 ANGPTL1 ANK2 ANKEF1 ANKFN1 ANKK1 ANKRD13B ANKRD18A ANKRD29 ANKRD30B ANKRD31 ANKRD33 ANKRD35 ANKRD55 ANO2 ANO3 ANO5 ANTXR1 ANXA10 ANXA3 AOC3 AOX1 AP1M2 AP1S3 AP3B2 APBA1 APBB1IP APCDD1L APLN APLP1 APOA1 APOB APOD APOL3 AQP10 ARHGAP27 ARHGAP40 ARHGAP44 ARHGAP9 ARHGDIB ARHGEF10L ARHGEF15 ARHGEF16 ARHGEF26 ARHGEF28 ARHGEF4 ARHGEF40 ARMH1 ARNT2 ARPP21 ARRB1 ARRB2 ARRDC4 ARSI ARSL ART4 ARTN ARVCF ASB18 ASB2 ASB5 ASB9 ASGR1 ASIC1 ASIC4 ASPHD1 ASPN ASRGL1 ASS1 ASTN1 ASXL3 ATF7IP2 ATG9B ATP10A ATP13A3 ATP1A2 ATP6V0A4 ATP8B4 ATRNL1 AUTS2 AVPR2 AZGP1 AZIN2 B4GALNT1 B4GALT1 B4GALT4 BACH2 BAIAP2L1 BAIAP2L2 BAMBI BANK1 BATF BCL2L10 BCL2L11 BCL6B BDH1 BDKRB1 BDKRB2 BDNF BEAN1 BEND4 BEND5 BEND7 BEST1 BEX5 BHLHE41 BHMT BHMT2 BICC1 BMF BMP4 BMPER BMPR1A BMX BOC BPI BRSK1 BRSK2 BST2 BTK BTNL9 C10orf90 C11orf24 C14orf132 C16orf89 C17orf107 C19orf33 C1QTNF1 C1QTNF5 C1QTNF7 C1R C1RL C1S C1orf198 C2 C2orf72 C3 C4BPB C5AR1 C5orf46 C6orf132 C6orf58 C7 C8orf34 CA12 CA4 CA8 CA9 CABP1 CABP4 CACNA1A CACNA1C CACNA1H CACNA2D3 CACNA2D4 CACNB4 CACNG7 CADM1 CADM3 CADPS2 CALB2 CALCRL CALHM4 CALHM6 CALML6 CAMK1G CAPN11 CARD10 CARD11 CARD16 CARD8 CARMIL1 CASS4 CBX2 CCDC102B CCDC141 CCDC158 CCDC170 CCDC178 CCDC80 CCDC88C CCK CCL13 CCL7 CCM2L CCN3 CCN4 CCNA1 CCNP CCR7 CCRL2 CCSER1 CD14 CD163L1 CD200 CD200R1 CD207 CD226 CD274 CD34 CD38 CD4 CD69 CD7 CD72 CD79B CD9 CD96 CDC14C CDCA7 CDCA7L CDCP1 CDH1 CDH10 CDH11 CDH15 CDH19 CDH2 CDH3 CDH5 CDH6 CDH8 CDK15 CDK18 CDK20 CEACAM1 CEACAM21 CELF5 CEMIP CEND1 CERCAM CERKL CETP CFAP161 CFAP210 CFAP299 CFAP300 CFAP54 CFAP96 CFH CFHR3 CFI CGB2 CGB7 CGB8 CHAC1 CHD7 CHGB CHI3L2 CHPF CHRD CHRDL2 CHRFAM7A CHRNA1 CHRNA3 CHRNA5 CHRNA7 CHST1 CIART CIDEA CILP2 CIMIP2C CKB CKMT2 CLDN18 CLDN7 CLEC10A CLEC1A CLEC4M CLEC7A CLEC9A CLIC2 CLMN CLMP CLSTN2 CLU CMKLR2 CMTM8 CMYA5 CNGA1 CNIH3 CNKSR2 CNN1 CNNM1 CNNM2 CNTN1 CNTN3 CNTN5 COL10A1 COL11A1 COL12A1 COL14A1 COL15A1 COL16A1 COL1A1 COL1A2 COL21A1 COL22A1 COL25A1 COL3A1 COL4A3 COL4A4 COL5A3 COL6A1 COL6A2 COL6A3 COL6A6 COL7A1 COLGALT2 COMP COPZ2 COXFA4L2 COXFA4L3 CPA3 CPA4 CPA5 CPA6 CPE CPEB1 CPED1 CPLX1 CPNE5 CPPED1 CPS1 CPXM2 CPZ CRABP2 CRACDL CRACR2B CREB3L1 CRISPLD2 CRP CRTAC1 CRYAB CRYBG1 CRYBG2 CSDC2 CSF1R CSF3 CSMD2 CSRNP3 CSRP2 CSTA CTAGE1 CTSE CTSK CTTNBP2 CX3CL1 CXADR CXCL1 CXCL12 CXCL14 CXCL3 CXCL6 CXCL8 CXCR4 CXXC4 CYB5R2 CYBRD1 CYGB CYP11A1 CYP19A1 CYP1A1 CYP1B1 CYP24A1 CYP2E1 CYP2S1 CYP4V2 CYRIA CYS1 CYTIP CYTL1 CYYR1 DAAM2 DACT1 DACT3 DBNDD1 DCC DCDC1 DCDC2 DCN DDR1 DDR2 DENND2A DENND2B DENND2C DENND3 DEPDC7 DEPTOR DES DGKB DGKI DHRS3 DIPK1B DIPK2B DIRAS1 DISP3 DKK2 DLEU7 DLG3 DLGAP1 DLL4 DLX1 DLX2 DMBT1 DMGDH DMKN DMRT1 DNAAF8 DNAH10 DNAH11 DNAH2 DNAH7 DNAH8 DNAH9 DNAI3 DNAI7 DNAJC22 DNER DNM1 DOCK11 DOCK4 DOCK6 DOCK8 DOCK9 DOK5 DOK6 DPEP1 DPEP2 DPP4 DRD2 DRP2 DSG2 DSP DUSP10 DYNLT5 DYSF E2F2 E2F8 EBF1 EBF2 EBF3 ECM1 ECM2 EDIL3 EDNRA EFCAB6 EFCC1 EFHD1 EFNA1 EGF EGFL7 EGFR EGR2 EGR3 EHD3 EHD4 EHF ELAPOR2 ELF3 ELFN2 ELMO1 ELN EMB EMCN EMILIN1 ENO2 ENPEP ENPP2 ENTPD8 ENTREP1 ENTREP2 EPB41 EPB41L4A EPDR1 EPGN EPHA5 EPHA7 EPHB2 EPHB3 EPHB4 EPHX4 EPS8L2 ERBB3 ERBB4 ERC2 EREG ERFE ERG ERMN ERP27 ESAM ESM1 ESPNL ESR1 ESR2 ESYT3 ETNPPL EVI2B EXOC3L1 EXOC6 EXTL1 EYA1 EYA2 EYA4 F10 F11R F3 FABP4 FAIM2 FAM107A FAM107B FAM110B FAM110C FAM124A FAM13C FAM149A FAM167A FAM177B FAM180A FAM20A FAM221A FAM24B FAM3D FAM78A FAM81B FAP FAT1 FAT3 FBLN1 FBLN2 FBLN5 FBN1 FBP1 FBXL22 FBXO15 FBXO32 FCGR1A FCMR FCN3 FCRLA FERMT3 FGD5 FGF1 FGF11 FGF12 FGF2 FGF7 FGR FHOD3 FIBCD1 FILIP1 FKBP5 FLRT3 FLT1 FLT4 FMN2 FMO2 FMO3 FMOD FNBP1L FNDC1 FNDC5 FNDC7 FOLH1 FOXA1 FOXL1 FOXP2 FPR1 FRAS1 FRK FRMD3 FRMD4B FRMD5 FRMPD3 FRRS1 FRY FST FSTL4 FTCD FXYD2 GABRB3 GABRE GABRP GADL1 GAL GALNT12 GALNT13 GALNT14 GALNT15 GALNT16 GALNT5 GALNT6 GALNT8 GARIN1B GARNL3 GAS7 GASK1A GATA2 GATA4 GBX2 GCNT2 GCNT3 GDNF GDPD5 GEM GFPT2 GFRA3 GGT7 GIMAP1 GIMAP2 GIMAP4 GIMAP5 GIPC2 GIPR GKN2 GLCE GLDN GLI1 GLI2 GLIS3 GLT8D2 GLYATL1 GLYATL2 GMFG GNA15 GNG2 GNG4 GNGT1 GNGT2 GPNMB GPR143 GPR156 GPR158 GPR19 GPR78 GPRC5C GRAMD2B GRAP GRAPL GRB7 GREM1 GRHL1 GRIA3 GRIK2 GRIK4 GRM3 GRM4 GSDMC GSG1 GSTM5 GSTO2 GXYLT2 GYG2 GYPC GYPE HAND2 HAPLN1 HAS1 HAS3 HBA1 HBA2 HBE1 HBG2 HCLS1 HEG1 HEPH HES2 HES7 HGD HGF HGFAC HHEX HHIPL2 HID1 HIF3A HIP1R HIVEP2 HKDC1 HMCN1 HMCN2 HOATZ HOMER2 HOPX HOXA11 HOXA6 HOXA7 HOXA9 HOXB6 HOXC6 HOXC9 HOXD3 HOXD8 HPD HPSE HR HRC HS3ST3A1 HSD17B6 HSPA12A HSPA12B HSPB6 HSPB7 HSPB8 HTR7 HYAL2 HYAL4 HYDIN ICA1 ICAM2 ICAM5 ICOSLG ID2 IFI27 IFI30 IGDCC4 IGF2BP1 IGFBP1 IGFBP3 IGFBP5 IGFBP6 IGFL2 IGFN1 IGSF10 IGSF11 IGSF9 IGSF9B IKZF2 IL11 IL1B IL1R1 IL1R2 IL21R IL24 IL31RA IL33 IL33R IL36R IL3RA IL6 INAVA INHA INHBA INHBE INPP4B INPP5D INSYN1 IQANK1 IQGAP2 IRAG1 IRF6 IRS1 IRX3 ISLR ISLR2 ISM2 ITGA1 ITGA10 ITGA11 ITGA4 ITGA6 ITGA7 ITGA8 ITGAL ITGAX ITGB4 ITGBL1 ITIH3 ITM2A ITM2C IZUMO1 JAG2 JAKMIP3 JAML JCAD JDP2 KALRN KANK3 KAZALD1 KCND2 KCNE3 KCNE4 KCNG1 KCNG2 KCNH5 KCNIP3 KCNJ16 KCNJ8 KCNK1 KCNK2 KCNMA1 KCNN2 KCNQ5 KCNT2 KCTD11 KCTD19 KCTD8 KDR KEL KIAA0408 KIAA1755 KIAA2012 KIF12 KIF19 KIF21B KIF26A KIF26B KIF5A KIF6 KIRREL3 KIT KLF15 KLF4 KLF5 KLHL3 KLHL30 KLHL6 KLK6 KLRF1 KLRG1 KNDC1 KREMEN1 KRT14 KRT19 KRT7 KRT79 KRT80 KRT86 KRTAP2-1 KRTAP2-2 KSR2 KY KYNU LACC1 LAMA1 LAMA2 LAMP3 LAPTM5 LARGE1 LARP6 LAX1 LAYN LBH LCK LCNL1 LCP2 LDB2 LDB3 LDLRAD4 LECT2 LFNG LGALS3BP LGALS9 LGALS9B LGI4 LGR5 LHFPL1 LHX6 LHX9 LIPC LIPH LITAF LLGL2 LMCD1 LMO3 LMO7 LMTK1 LNP1 LNPK LOC124900286 LONRF2 LONRF3 LOX LOXL1 LOXL3 LPAR1 LPAR3 LPO LRAT LRATD1 LRATD2 LRMDA LRP1 LRP12 LRP4 LRRC17 LRRC2 LRRC36 LRRC4 LRRC70 LRRC8B LRRC8C LRRN3 LSAMP LST1 LTA LTB LTBP1 LTF LUM LURAP1L LY75 LYL1 LYPD6 LYVE1 LZTS1 M1AP MACROH2A2 MAGED4 MAGED4B MALL MALRD1 MAML3 MANSC1 MAOA MAOB MAP1A MAP2 MAP2K6 MAP3K7CL MAP6 MAP9 MAPK10 MAPK13 MAPRE3 MARK1 MARVELD2 MASP1 MATN2 MBOAT2 MBP MCAM MCF2L2 MCHR1 MCOLN2 MCOLN3 MCTP1 MCTP2 MDFI MDGA1 MEDAG MEGF10 MEIS1 MEIS3 MEOX1 MERTK MEST MFAP3L MFAP4 MFAP5 MFNG MGAT3 MGAT4A MIOX MLC1 MLIP MLPH MME MMP10 MMP23B MMP3 MMP7 MMP8 MMRN1 MMRN2 MN1 MOBP MOK MOV10L1 MOXD1 MPP2 MPZL2 MR1 MRAS MRC2 MRGPRF MROH7 MS4A6A MSC MSX2 MT3 MTCL3 MTMR8 MTUS1 MTUS2 MUC1 MUC12 MUC13 MUC4 MUSK MXI1 MXRA8 MYB MYH10 MYH2 MYL4 MYL7 MYLK MYO15A MYO16 MYO18B MYO1B MYO1F MYO5B MYO5C MYOCD MYOM1 MYRF MYRIP NAP1L3 NBEAL2 NCALD NCAM1 NCAM2 NCF4 NCKAP5 NDNF NDRG2 NEBL NECAB1 NEFM NEK10 NEO1 NEURL3 NFASC NFE2 NFE2L3 NFIX NGEF NGFR NHS NHSL2 NIBAN1 NID2 NIM1K NKD2 NKX2-5 NLGN1 NLRC3 NLRP10 NLRP12 NLRP2B NLRP3 NMNAT2 NOL4L NOS1AP NOS3 NOTCH1 NOTCH2 NOTCH3 NOTCH4 NPAS1 NPAS4 NPFFR2 NPR1 NPR3 NPTX1 NR3C2 NR4A1 NR4A2 NR5A2 NRCAM NRG1 NRG2 NRN1 NRROS NRXN2 NTF3 NTF4 NTM NTN5 NTNG1 NTNG2 NTRK2 NTRK3 NTSR1 NUDT14 NUDT6 NUP210 NUPR1 NXF3 NXN NXNL2 NXPE2 NXPH4 NYNRIN OAS1 OCLN ODAD2 OGN OLFM1 OLFML1 OLFML2B OLFML3 OLR1 OMG OPCML OSBP2 OSCAR OSMR OSR1 OSR2 OSTN OTOA OTOF OTOGL OXTR P2RX1 P2RX5 P2RX6 P2RX7 P2RY6 P4HA1 P4HA2 PABPC1L PADI1 PADI2 PAG1 PAK1 PAK3 PALLD PALM2AKAP2 PALMD PAMR1 PAPPA PAPPA2 PAQR5 PAQR9 PARM1 PARP12 PARP15 PARP8 PBX1 PBX4 PCBP3 PCDH1 PCDH12 PCDH17 PCDH18 PCDH19 PCDH7 PCDHA1 PCLO PCOLCE PCOLCE2 PCSK1 PCSK6 PCSK9 PDE1A PDE1C PDE2A PDE3B PDE4B PDE4C PDE5A PDE6B PDE6G PDGFA PDGFB PDGFRA PDGFRB PDGFRL PDLIM2 PDLIM3 PDPN PDZD2 PDZK1IP1 PDZRN3 PENK PEX5L PFKFB4 PGBD5 PGF PHGDH PHYHD1 PI16 PIANP PID1 PIK3C2B PIK3CG PIM1 PIM3 PIR PITPNM3 PITX2 PIWIL2 PKDCC PKHD1L1 PKIB PKN3 PKNOX2 PKP2 PLA2G4C PLAAT1 PLAC9 PLAT PLCB2 PLCE1 PLCG2 PLEKHA6 PLEKHA7 PLEKHG1 PLEKHG4 PLG PLLP PLP1 PLPP7 PLPPR1 PLPPR4 PLVAP PLXDC1 PLXDC2 PLXNA2 PMM1 PNMA8B PNPLA1 PODN PODNL1 PODXL POPDC3 PPARGC1B PPFIA4 PPFIBP2 PPL PPP1R14A PPP1R16B PPP4R4 PRAME PRCD PRDM16 PRDM6 PRDM8 PREX1 PREX2 PRICKLE1 PRICKLE2 PRKAR2B PRKCG PRKCH PRKG1 PRKG2 PRLR PRODH PROX1 PRPH PRR16 PRR29 PRRT4 PRRX1 PRSS12 PRSS16 PSD4 PSG3 PSG5 PSG7 PSG8 PSG9 PSTPIP1 PTGDS PTGER2 PTGER4 PTGES PTGFR PTGIR PTGIS PTGS1 PTGS2 PTK2B PTK7 PTN PTP4A3 PTPN13 PTPN3 PTPN5 PTPN7 PTPRB PTPRD PTPRE PTPRH PTPRN PTPRO PTPRQ PTPRZ1 PURG PXDNL PXYLP1 PYGM PYGO1 PZP QPRT RAB11FIP4 RAB27B RAB3A RAB3C RADX RAI2 RALGAPA2 RAMP1 RAMP2 RAPGEF3 RAPGEF4 RAPGEF5 RARRES1 RARRES2 RASAL3 RASGRP3 RASIP1 RASL10A RASL11B RASSF2 RBM11 RBM47 RBP1 RBP4 RBP7 RBPMS2 RCAN1 RCOR2 RDH10 RDH5 REDIC1 REEP1 REEP2 RELN RENBP REPS2 RETREG1 RFX8 RGCC RGMA RGS7BP RHCG RHPN1 RIMBP3C RIMS1 RIMS2 RINL RIPK3 RIPK4 RIPOR3 RLN1 RLN2 RNASE1 RNASE10 RNASEL RNF112 RNF128 RNF144A RNF144B RNF150 RNF182 RNF43 ROBO1 ROBO4 ROR2 ROS1 RP1L1 RPGR RPH3AL RPS6KL1 RRAD RSAD2 RSPO2 RSPO3 RUBCNL RUNDC3B RUNX2 RXFP1 S100A4 S1PR1 S1PR4 SAA2 SACK1H SALL2 SAMD13 SAMD3 SAMSN1 SARDH SBSN SCARA5 SCARF1 SCG2 SCG5 SCGB3A2 SCN2A SCN3A SCN3B SCN5A SCN7A SCN8A SCN9A SCRG1 SCUBE2 SCUBE3 SDC1 SDC2 SDK1 SDR42E1 SEC14L1 SELE SELL SELP SELPLG SEMA3A SEMA3B SEMA3C SEMA3F SEMA3G SEMA4D SEMA5A SEMA5B SEMA6B SEMA6C SEMA7A SERP2 SERPINA1 SERPINA10 SERPINA3 SERPINA9 SERPINB7 SERPINE2 SERPINF1 SERPING1 SERPINI1 SESN3 SEZ6L2 SFMBT2 SFRP1 SFRP4 SGCA SGCD SH2D3C SH2D4A SH2D6 SH3BGR SH3GL2 SH3GL3 SH3PXD2A SH3TC1 SHANK2 SHC2 SHC4 SHE SHOX2 SHROOM2 SHROOM4 SIGLEC10 SIGLEC15 SIM1 SIM2 SIPA1L1 SIRPB2 SIT1 SKAP1 SLAIN1 SLAMF9 SLC12A8 SLC13A3 SLC14A1 SLC16A12 SLC16A2 SLC1A2 SLC1A3 SLC1A7 SLC22A1 SLC22A15 SLC22A17 SLC22A2 SLC22A23 SLC22A3 SLC26A9 SLC28A3 SLC29A1 SLC2A1 SLC2A5 SLC35F2 SLC38A3 SLC38A4 SLC39A6 SLC44A5 SLC46A2 SLC47A1 SLC4A10 SLC4A11 SLC4A3 SLC4A4 SLC4A8 SLC52A3 SLC5A10 SLC67A1 SLC6A12 SLC6A4 SLC6A9 SLC7A14 SLC8A1 SLC9C1 SLC9C2 SLCO2A1 SLCO4A1 SLIT3 SMAD7 SMARCD3 SMIM10L2B SMIM43 SMOC1 SNCA SNCAIP SNRK SNTB1 SNX10 SOAT2 SOD3 SORCS2 SOX30 SOX6 SOX7 SPATA17 SPEG SPINK1 SPMIP5 SPMIP8 SPNS2 SPNS3 SPOCK3 SPON2 SPP1 SPTA1 SPTBN2 SPTBN4 SPTBN5 SPTLC3 SPX SRFBP1 SRL SSC5D SSPN SSTR5 ST6GAL1 ST6GALNAC3 ST6GALNAC5 ST8SIA4 ST8SIA6 STAB1 STAC STAMBPL1 STAR STARD5 STARD8 STAT1 STAT4 STATH STBD1 STC1 STC2 STEAP1B STK31 STK32A STK32B STOX2 STRA6 STRBP STX1B STXBP6 STYK1 SUGCT SULF1 SULF2 SULT1C4 SUPT20HL1 SUPT20HL2 SUSD2 SUSD3 SUSD4 SV2A SVEP1 SYCE1L SYNC SYNGR1 SYNPO2 SYT1 SYT12 SYT15 SYT17 SYT5 SYT7 SYT9 SYTL2 TAC3 TAC4 TAFA5 TAGLN TAGLN3 TAL1 TAMALIN TBC1D10C TBC1D30 TBC1D4 TBC1D8 TBX1 TBX15 TBX2 TBX20 TBX3 TBX5 TBXAS1 TC2N TCEA3 TCN2 TDRD10 TEAD3 TENM2 TENM3 TENM4 TENT5A TESC TESMIN TEX15 TEX26 TFAP2D TFEC TFPI2 TGFB2 TGFBI TGFBR1 TGM4 THBS2 THBS4 THEM6 THNSL2 THSD7A THY1 TIAM1 TIE1 TIMP1 TINAGL1 TIPE1 TJP2 TLE2 TLL1 TLL2 TLN2 TLR1 TM4SF18 TM4SF4 TM6SF1 TM6SF2 TMC3 TMC6 TMC7 TMC8 TMCC3 TMEFF2 TMEM100 TMEM119 TMEM130 TMEM132B TMEM140 TMEM163 TMEM169 TMEM178A TMEM182 TMEM184A TMEM198 TMEM229B TMEM239 TMEM255B TMEM273 TMEM37 TMEM45A TMEM45B TMEM59L TMEM82 TMEM88 TMEM8B TMEM92 TMT1A TNC TNFAIP3 TNFAIP6 TNFRSF10C TNFRSF11B TNFRSF19 TNFRSF1B TNFRSF4 TNFRSF8 TNFSF10 TNFSF13B TNFSF15 TNFSF18 TNNC1 TNNT1 TNNT2 TNS4 TNXB TP53TG3 TP53TG3C TP53TG3D TPD52L1 TPK1 TPM2 TRABD2A TRDN TREM1 TRERF1 TRHDE TRIM17 TRIM29 TRIM47 TRIM55 TRIM9 TRIML2 TRO TRPA1 TRPC4 TRPM6 TRPS1 TRPV3 TSKS TSLP TSPAN10 TSPAN11 TSPAN12 TSPAN15 TSPAN18 TSPAN33 TSPAN7 TSPAN8 TTC39C TUBA8 TULP1 TUSC2 TWIST1 TXK TXNRD2 UGT1A6 UNC13A UNC13D UNC5A UNC79 UPB1 UPK1B USHBP1 UST VAMP8 VANGL2 VASH1 VAV3 VCAM1 VCAN VDR VEGFA VEGFD VIPR1 VLDLR VNN2 VSIG1 VSIG2 VSNL1 VSTM4 VTN VWA5B2 VWDE VWF WDFY4 WFDC1 WFDC3 WNK4 WNT2 WNT5A WNT5B WSCD1 WT1 WWC1 XDH XG XKR9 XPNPEP2 XYLT1 YPEL1 ZBTB16 ZC3H12A ZC3H12B ZCCHC24 ZFHX4 ZMAT1 ZMAT4 ZNF239 ZNF334 ZNF365 ZNF366 ZNF415 ZNF439 ZNF454 ZNF521 ZNF558 ZNF560 ZNF608 ZNF620 ZNF704 ZNF711 ZNF792 ZNF844 ZP1 ZPLD1

Column: pgen.1008538.s002.xlsx-Sheet1-hgnc_symbol
Genes (1895): A2M ABCA1 ABCA3 ABCA4 ABCA8 ABCA9 ABCB1 ABCB11 ABCB4 ABCC9 ABI3 ABLIM1 ABTB2 ABTB3 ACADL ACAP1 ACE2 ACKR1 ACOX2 ACP3 ACR ACSL5 ACSS1 ACSS3 ACTA2 ACTG2 ACVRL1 ADAM12 ADAM19 ADAM33 ADAMTS1 ADAMTS12 ADAMTS17 ADAMTS19 ADAMTS2 ADAMTS9 ADAMTSL2 ADAMTSL3 ADAMTSL4 ADAMTSL5 ADAP1 ADCY4 ADCY5 ADCY7 ADD2 ADD3 ADGRB2 ADGRD1 ADGRE2 ADGRE5 ADGRF4 ADGRF5 ADGRG1 ADGRG4 ADGRL3 ADH1A ADH1B ADH4 ADH6 ADM2 ADORA1 ADORA2B ADPRHL1 ADTRP AEBP1 AFAP1L1 AFAP1L2 AFF2 AFP AGBL2 AICDA AIF1L AK5 AKAP6 AKR1C1 AKR1C2 ALDH1A1 ALDH1A3 ALDH1L2 ALDH3A1 ALDH3B1 ALDH5A1 ALDOC ALKAL2 ALPK2 ALPK3 ALPL AMPD3 ANGPT1 ANGPT2 ANGPTL1 ANK2 ANKEF1 ANKFN1 ANKK1 ANKRD13B ANKRD18A ANKRD29 ANKRD30B ANKRD31 ANKRD33 ANKRD35 ANKRD55 ANO2 ANO3 ANO5 ANTXR1 ANXA10 ANXA3 AOC3 AOX1 AP1M2 AP1S3 AP3B2 APBA1 APBB1IP APCDD1L APLN APLP1 APOA1 APOB APOD APOL3 AQP10 ARHGAP27 ARHGAP40 ARHGAP44 ARHGAP9 ARHGDIB ARHGEF10L ARHGEF15 ARHGEF16 ARHGEF26 ARHGEF28 ARHGEF4 ARHGEF40 ARMH1 ARNT2 ARPP21 ARRB1 ARRB2 ARRDC4 ARSI ARSL ART4 ARTN ARVCF ASB18 ASB2 ASB5 ASB9 ASGR1 ASIC1 ASIC4 ASPHD1 ASPN ASRGL1 ASS1 ASTN1 ASXL3 ATF7IP2 ATG9B ATP10A ATP13A3 ATP1A2 ATP6V0A4 ATP8B4 ATRNL1 AUTS2 AVPR2 AZGP1 AZIN2 B4GALNT1 B4GALT1 B4GALT4 BACH2 BAIAP2L1 BAIAP2L2 BAMBI BANK1 BATF BCL2L10 BCL2L11 BCL6B BDH1 BDKRB1 BDKRB2 BDNF BEAN1 BEND4 BEND5 BEND7 BEST1 BEX5 BHLHE41 BHMT BHMT2 BICC1 BMF BMP4 BMPER BMPR1A BMX BOC BPI BRSK1 BRSK2 BST2 BTK BTNL9 C10orf90 C11orf24 C14orf132 C16orf89 C17orf107 C19orf33 C1QTNF1 C1QTNF5 C1QTNF7 C1R C1RL C1S C1orf198 C2 C2orf72 C3 C4BPB C5AR1 C5orf46 C6orf132 C6orf58 C7 C8orf34 CA12 CA4 CA8 CA9 CABP1 CABP4 CACNA1A CACNA1C CACNA1H CACNA2D3 CACNA2D4 CACNB4 CACNG7 CADM1 CADM3 CADPS2 CALB2 CALCRL CALHM4 CALHM6 CALML6 CAMK1G CAPN11 CARD10 CARD11 CARD16 CARD8 CARMIL1 CASP12 CASS4 CBX2 CCDC102B CCDC141 CCDC158 CCDC170 CCDC178 CCDC80 CCDC88C CCK CCL13 CCL7 CCM2L CCN4 CCNA1 CCNP CCR7 CCRL2 CCSER1 CD14 CD163L1 CD200 CD200R1 CD207 CD226 CD274 CD34 CD38 CD4 CD69 CD7 CD72 CD79B CD9 CD96 CDC14C CDCA7 CDCA7L CDCP1 CDH1 CDH10 CDH11 CDH15 CDH19 CDH2 CDH3 CDH5 CDH6 CDH8 CDK15 CDK18 CDK20 CEACAM1 CEACAM21 CELF5 CEMIP CEND1 CERCAM CERKL CETP CFAP161 CFAP210 CFAP299 CFAP300 CFAP54 CFAP96 CFH CFHR3 CFI CGB2 CGB7 CGB8 CHAC1 CHD7 CHGB CHI3L2 CHPF CHRD CHRDL2 CHRFAM7A CHRNA1 CHRNA3 CHRNA5 CHRNA7 CHST1 CIART CIDEA CILP2 CIMIP2C CKB CKMT2 CLDN18 CLDN7 CLEC10A CLEC1A CLEC4M CLEC7A CLEC9A CLIC2 CLMN CLMP CLSTN2 CLU CMKLR2 CMTM8 CMYA5 CNGA1 CNIH3 CNKSR2 CNN1 CNNM1 CNNM2 CNTN1 CNTN3 CNTN5 COL10A1 COL11A1 COL12A1 COL14A1 COL15A1 COL16A1 COL1A1 COL1A2 COL21A1 COL22A1 COL25A1 COL3A1 COL4A3 COL4A4 COL5A3 COL6A1 COL6A2 COL6A3 COL6A6 COL7A1 COLGALT2 COMP COPZ2 COXFA4L2 COXFA4L3 CPA3 CPA4 CPA5 CPA6 CPE CPEB1 CPED1 CPLX1 CPNE5 CPPED1 CPS1 CPXM2 CPZ CRABP2 CRACDL CRACR2B CREB3L1 CRISPLD2 CRP CRTAC1 CRYAB CRYBG2 CSDC2 CSF1R CSF3 CSMD2 CSRNP3 CSRP2 CSTA CTAGE1 CTSE CTSK CTTNBP2 CX3CL1 CXADR CXCL1 CXCL12 CXCL14 CXCL3 CXCL6 CXCL8 CXCR4 CXXC4 CYB5R2 CYBRD1 CYGB CYP11A1 CYP19A1 CYP1A1 CYP1B1 CYP24A1 CYP2E1 CYP2S1 CYP4V2 CYRIA CYS1 CYTIP CYTL1 CYYR1 DAAM2 DACT1 DACT3 DBNDD1 DCC DCDC1 DCDC2 DCN DDR1 DDR2 DENND2A DENND2B DENND2C DENND3 DEPDC7 DEPTOR DES DGKB DGKI DHRS3 DIPK1B DIPK2B DIRAS1 DISP3 DKK2 DLEU7 DLG3 DLGAP1 DLL4 DLX1 DLX2 DMBT1 DMGDH DMKN DMRT1 DNAAF8 DNAH10 DNAH11 DNAH2 DNAH7 DNAH8 DNAH9 DNAI3 DNAI7 DNAJC22 DNER DNM1 DOCK11 DOCK4 DOCK6 DOCK8 DOCK9 DOK5 DOK6 DPEP1 DPEP2 DPP4 DRD2 DRP2 DSG2 DSP DUSP10 DYNLT5 DYSF E2F2 E2F8 EBF1 EBF2 EBF3 ECM1 ECM2 EDIL3 EDNRA EFCAB6 EFCC1 EFHD1 EFNA1 EGF EGFL7 EGFR EGR2 EGR3 EHD3 EHD4 EHF ELAPOR2 ELF3 ELFN2 ELMO1 ELN EMB EMCN EMILIN1 ENO2 ENPEP ENPP2 ENTPD8 ENTREP1 ENTREP2 EPB41 EPB41L4A EPDR1 EPGN EPHA5 EPHA7 EPHB2 EPHB3 EPHB4 EPHX4 EPS8L2 ERBB3 ERBB4 ERC2 EREG ERFE ERG ERMN ERP27 ESAM ESM1 ESPNL ESR1 ESR2 ESYT3 ETNPPL EVI2B EXOC3L1 EXOC6 EXTL1 EYA1 EYA2 EYA4 F10 F11R F3 FABP4 FAIM2 FAM107A FAM107B FAM110B FAM110C FAM124A FAM13C FAM149A FAM167A FAM177B FAM180A FAM20A FAM221A FAM24B FAM3D FAM78A FAM81B FAP FAT1 FAT3 FBLN1 FBLN2 FBLN5 FBN1 FBP1 FBXL22 FBXO15 FBXO32 FCGR1A FCMR FCN3 FCRLA FERMT3 FGD5 FGF1 FGF11 FGF12 FGF2 FGF7 FGR FHOD3 FIBCD1 FILIP1 FKBP5 FLRT3 FLT1 FLT4 FMN2 FMO2 FMO3 FMOD FNBP1L FNDC1 FNDC5 FNDC7 FOLH1 FOXA1 FOXL1 FOXP2 FPR1 FRAS1 FRK FRMD3 FRMD4B FRMD5 FRMPD3 FRRS1 FRY FST FSTL4 FTCD FXYD2 GABRB3 GABRE GABRP GADL1 GAL GALNT12 GALNT13 GALNT14 GALNT15 GALNT16 GALNT5 GALNT6 GALNT8 GARIN1B GARNL3 GAS7 GASK1A GATA2 GATA4 GBX2 GCNT2 GCNT3 GDNF GDPD5 GEM GFPT2 GFRA3 GGT7 GIMAP1 GIMAP2 GIMAP4 GIMAP5 GIPC2 GIPR GKN2 GLCE GLDN GLI1 GLI2 GLIS3 GLT8D2 GLYATL1 GLYATL2 GMFG GNA15 GNG2 GNG4 GNGT1 GNGT2 GPNMB GPR143 GPR156 GPR158 GPR19 GPR78 GPRC5C GRAMD2B GRAP GRAPL GRB7 GREM1 GRHL1 GRIA3 GRIK2 GRIK4 GRM3 GRM4 GSDMC GSG1 GSTM5 GSTO2 GXYLT2 GYG2 GYPC GYPE HAND2 HAPLN1 HAS1 HAS3 HBA1 HBA2 HBE1 HBG2 HCLS1 HEG1 HEPH HES2 HES7 HGD HGF HGFAC HHEX HHIPL2 HID1 HIF3A HIP1R HIVEP2 HKDC1 HMCN1 HMCN2 HOATZ HOMER2 HOPX HOXA11 HOXA6 HOXA7 HOXA9 HOXB6 HOXC6 HOXC9 HOXD3 HOXD8 HPD HPSE HR HRC HS3ST3A1 HSD17B6 HSPA12A HSPA12B HSPB6 HSPB7 HSPB8 HTR7 HYAL2 HYAL4 HYDIN ICA1 ICAM2 ICAM5 ICOSLG ID2 IFI27 IFI30 IGDCC4 IGF2BP1 IGFBP1 IGFBP3 IGFBP5 IGFBP6 IGFL2 IGFN1 IGSF10 IGSF11 IGSF9 IGSF9B IKZF2 IL11 IL1B IL1R1 IL1R2 IL21R IL24 IL31RA IL33 IL33R IL36R IL3RA IL6 INAVA INHA INHBA INHBE INPP4B INPP5D INSYN1 IQANK1 IQGAP2 IRAG1 IRF6 IRS1 IRX3 ISLR ISLR2 ISM2 ITGA1 ITGA10 ITGA11 ITGA4 ITGA6 ITGA7 ITGA8 ITGAL ITGAX ITGB4 ITGBL1 ITIH3 ITM2A ITM2C IZUMO1 JAG2 JAKMIP3 JAML JCAD JDP2 KALRN KANK3 KAZALD1 KCND2 KCNE3 KCNE4 KCNG1 KCNG2 KCNH5 KCNIP3 KCNJ16 KCNJ8 KCNK1 KCNK2 KCNMA1 KCNN2 KCNQ5 KCNT2 KCTD11 KCTD19 KCTD8 KDR KEL KIAA0408 KIAA1755 KIAA2012 KIF12 KIF19 KIF21B KIF26A KIF26B KIF5A KIF6 KIRREL3 KIT KLF15 KLF4 KLF5 KLHL23 KLHL3 KLHL30 KLHL6 KLK6 KLRF1 KLRG1 KNDC1 KREMEN1 KRT14 KRT19 KRT7 KRT79 KRT80 KRT86 KRTAP2-1 KRTAP2-2 KSR2 KY KYNU LACC1 LAMA1 LAMA2 LAMP3 LAPTM5 LARGE1 LARP6 LAX1 LAYN LBH LCK LCNL1 LCP2 LDB2 LDB3 LDLRAD4 LECT2 LFNG LGALS3BP LGALS9 LGALS9B LGI4 LGR5 LHFPL1 LHX6 LHX9 LIPC LIPH LITAF LLGL2 LMCD1 LMO3 LMO7 LMTK1 LNP1 LNPK LONRF2 LONRF3 LOX LOXL1 LOXL3 LPAR1 LPAR3 LPO LRAT LRATD1 LRATD2 LRMDA LRP1 LRP12 LRP4 LRRC17 LRRC2 LRRC36 LRRC4 LRRC70 LRRC8B LRRC8C LRRN3 LSAMP LST1 LTA LTB LTBP1 LTF LUM LURAP1L LY75 LYL1 LYPD6 LYVE1 LZTS1 M1AP MACROH2A2 MAGED4 MAGED4B MALL MALRD1 MAML3 MANSC1 MAOA MAOB MAP1A MAP2 MAP2K6 MAP3K7CL MAP6 MAP9 MAPK10 MAPK13 MAPRE3 MARK1 MARVELD2 MASP1 MATN2 MBOAT2 MBP MCAM MCF2L2 MCHR1 MCOLN2 MCOLN3 MCTP1 MCTP2 MDFI MDGA1 MEDAG MEGF10 MEIS1 MEIS3 MEOX1 MERTK MEST MFAP3L MFAP4 MFAP5 MFNG MGAT3 MGAT4A MIOX MLC1 MLIP MLPH MME MMP10 MMP23B MMP3 MMP7 MMP8 MMRN1 MMRN2 MN1 MOBP MOK MOV10L1 MOXD1 MPP2 MPZL2 MR1 MRAS MRC2 MRGPRF MROH7 MS4A6A MSC MSX2 MT3 MTCL3 MTMR8 MTUS1 MTUS2 MUC1 MUC12 MUC13 MUC4 MUSK MXI1 MXRA8 MYB MYH10 MYH2 MYL4 MYL7 MYLK MYO15A MYO16 MYO18B MYO1B MYO1F MYO5B MYO5C MYOCD MYOM1 MYRF MYRIP NAP1L3 NBEAL2 NCALD NCAM1 NCAM2 NCF4 NCKAP5 NDNF NDRG2 NEBL NECAB1 NEFM NEK10 NEO1 NEURL3 NFASC NFE2 NFE2L3 NFIX NGEF NGFR NHS NHSL2 NIBAN1 NID2 NIM1K NKD2 NKX2-5 NLGN1 NLRC3 NLRP10 NLRP12 NLRP2B NLRP3 NMNAT2 NOL4L NOS1AP NOS3 NOTCH1 NOTCH2 NOTCH3 NOTCH4 NPAS1 NPAS4 NPFFR2 NPR1 NPR3 NPTX1 NR3C2 NR4A1 NR4A2 NR5A2 NRCAM NRG1 NRG2 NRN1 NRROS NRXN2 NTF3 NTF4 NTM NTN5 NTNG1 NTNG2 NTRK2 NTRK3 NTSR1 NUDT14 NUDT6 NUP210 NUPR1 NXF3 NXN NXNL2 NXPE2 NXPH4 NYNRIN OAS1 OCLN ODAD2 OGN OLFM1 OLFML1 OLFML2B OLFML3 OLR1 OMG OPCML OSBP2 OSCAR OSMR OSR1 OSR2 OSTN OTOA OTOF OTOGL OXTR P2RX1 P2RX5 P2RX6 P2RX7 P2RY6 P4HA1 P4HA2 PABPC1L PADI1 PADI2 PAG1 PAK1 PAK3 PALLD PALM2AKAP2 PALMD PAMR1 PAPPA PAPPA2 PAQR5 PAQR9 PARM1 PARP12 PARP15 PARP8 PBX1 PBX4 PCBP3 PCDH1 PCDH12 PCDH17 PCDH18 PCDH19 PCDH7 PCDHA1 PCLO PCOLCE PCOLCE2 PCSK1 PCSK6 PCSK9 PDE10A PDE1A PDE1C PDE2A PDE3B PDE4B PDE4C PDE5A PDE6B PDE6G PDGFA PDGFB PDGFRA PDGFRB PDGFRL PDLIM2 PDLIM3 PDPN PDZD2 PDZK1IP1 PDZRN3 PENK PEX5L PFKFB4 PGBD5 PGF PHGDH PHYHD1 PI16 PIANP PID1 PIK3C2B PIK3CG PIM1 PIM3 PIR PITPNM3 PITX2 PIWIL2 PKDCC PKHD1L1 PKIB PKN3 PKNOX2 PKP2 PLA2G4C PLAAT1 PLAC9 PLAT PLCB2 PLCE1 PLCG2 PLEKHA6 PLEKHA7 PLEKHG1 PLEKHG4 PLG PLLP PLP1 PLPP7 PLPPR1 PLPPR4 PLVAP PLXDC1 PLXDC2 PLXNA2 PMM1 PNMA8B PNPLA1 PODN PODNL1 PODXL POPDC3 PPARGC1B PPFIA4 PPFIBP2 PPL PPP1R14A PPP1R16B PPP4R4 PRAME PRCD PRDM16 PRDM6 PRDM8 PREX1 PREX2 PRICKLE1 PRICKLE2 PRKAR2B PRKCG PRKCH PRKG1 PRKG2 PRLR PRODH PROX1 PRPH PRR16 PRR29 PRRT4 PRRX1 PRSS12 PRSS16 PSD4 PSG3 PSG5 PSG7 PSG8 PSG9 PSTPIP1 PTGDS PTGER2 PTGER4 PTGES PTGFR PTGIR PTGIS PTGS1 PTGS2 PTK2B PTK7 PTN PTP4A3 PTPN13 PTPN3 PTPN5 PTPN7 PTPRB PTPRD PTPRE PTPRH PTPRN PTPRO PTPRQ PTPRZ1 PURG PXDNL PXYLP1 PYGM PYGO1 PZP QPRT RAB11FIP4 RAB27B RAB3A RAB3C RADX RAI2 RALGAPA2 RAMP1 RAMP2 RAPGEF3 RAPGEF4 RAPGEF5 RARRES1 RARRES2 RASAL3 RASGRP3 RASIP1 RASL10A RASL11B RASSF2 RBM11 RBM47 RBP1 RBP4 RBP7 RBPMS2 RCAN1 RCOR2 RDH10 RDH5 REDIC1 REEP1 REEP2 RELN RENBP REPS2 RETREG1 RFX8 RGCC RGMA RGS7BP RHCG RHPN1 RIMBP3C RIMS1 RIMS2 RINL RIPK3 RIPK4 RIPOR3 RLN1 RLN2 RNASE1 RNASE10 RNASEL RNF112 RNF128 RNF144A RNF144B RNF150 RNF182 RNF43 ROBO1 ROBO4 ROR2 ROS1 RP1L1 RPGR RPH3AL RPS6KL1 RRAD RSAD2 RSPO2 RSPO3 RUBCNL RUNDC3B RUNX2 RXFP1 S100A4 S1PR1 S1PR4 SAA2 SACK1H SALL2 SAMD13 SAMD3 SAMSN1 SARDH SBSN SCARA5 SCARF1 SCG2 SCG5 SCGB3A2 SCN2A SCN3A SCN3B SCN5A SCN7A SCN8A SCN9A SCRG1 SCUBE2 SCUBE3 SDC1 SDC2 SDK1 SDR42E1 SEC14L1 SELE SELL SELP SELPLG SEMA3A SEMA3B SEMA3C SEMA3F SEMA3G SEMA4D SEMA5A SEMA5B SEMA6B SEMA6C SEMA7A SERP2 SERPINA1 SERPINA10 SERPINA3 SERPINA9 SERPINB7 SERPINE2 SERPINF1 SERPING1 SERPINI1 SESN3 SEZ6L2 SFMBT2 SFRP1 SFRP4 SGCA SGCD SH2D3C SH2D4A SH2D6 SH3BGR SH3GL2 SH3GL3 SH3PXD2A SH3TC1 SHANK2 SHC2 SHC4 SHE SHOX2 SHROOM2 SHROOM4 SIGLEC10 SIGLEC15 SIGLEC5 SIM1 SIM2 SIPA1L1 SIRPB2 SIT1 SKAP1 SLAIN1 SLAMF9 SLC12A8 SLC13A3 SLC14A1 SLC16A12 SLC16A2 SLC1A2 SLC1A3 SLC1A7 SLC22A1 SLC22A15 SLC22A17 SLC22A2 SLC22A23 SLC22A3 SLC26A9 SLC28A3 SLC29A1 SLC2A1 SLC2A5 SLC35F2 SLC38A3 SLC38A4 SLC39A6 SLC44A5 SLC46A2 SLC47A1 SLC4A10 SLC4A11 SLC4A3 SLC4A4 SLC4A8 SLC52A3 SLC5A10 SLC67A1 SLC6A12 SLC6A4 SLC6A9 SLC7A14 SLC8A1 SLC9C1 SLC9C2 SLCO2A1 SLCO4A1 SLIT3 SMAD7 SMARCD3 SMIM10L2B SMIM43 SMOC1 SNCA SNCAIP SNRK SNTB1 SNX10 SOAT2 SOD2 SOD3 SORCS2 SOX30 SOX6 SOX7 SPATA17 SPEG SPINK1 SPMIP5 SPMIP8 SPNS2 SPNS3 SPOCK3 SPON2 SPP1 SPTA1 SPTBN2 SPTBN4 SPTBN5 SPTLC3 SPX SRFBP1 SRL SSC5D SSPN SSTR5 ST6GAL1 ST6GALNAC3 ST6GALNAC5 ST8SIA4 ST8SIA6 STAB1 STAC STAMBPL1 STAR STARD5 STARD8 STAT1 STAT4 STATH STBD1 STC1 STC2 STEAP1B STK31 STK32A STK32B STOX2 STRA6 STRBP STX1B STXBP6 STYK1 SUGCT SULF1 SULF2 SULT1C4 SUPT20HL1 SUPT20HL2 SUSD2 SUSD3 SUSD4 SV2A SVEP1 SYCE1L SYNC SYNGR1 SYNPO2 SYT1 SYT12 SYT15 SYT17 SYT5 SYT7 SYT9 SYTL2 TAC3 TAC4 TAFA5 TAGLN TAGLN3 TAL1 TAMALIN TBC1D10C TBC1D30 TBC1D4 TBC1D8 TBX1 TBX15 TBX2 TBX20 TBX3 TBX5 TBXAS1 TC2N TCEA3 TCN2 TDRD10 TEAD3 TENM2 TENM3 TENM4 TENT5A TESC TESMIN TEX15 TEX26 TFAP2D TFEC TFPI2 TGFB2 TGFBI TGFBR1 TGM4 THBS2 THBS4 THEM6 THNSL2 THSD7A THY1 TIAM1 TIE1 TIMP1 TINAGL1 TIPE1 TJP2 TLE2 TLL1 TLL2 TLN2 TLR1 TM4SF18 TM4SF4 TM6SF1 TM6SF2 TMC3 TMC6 TMC7 TMC8 TMCC3 TMEFF2 TMEM100 TMEM119 TMEM130 TMEM132B TMEM140 TMEM163 TMEM169 TMEM178A TMEM182 TMEM184A TMEM198 TMEM229B TMEM239 TMEM255B TMEM273 TMEM37 TMEM45A TMEM45B TMEM59L TMEM82 TMEM88 TMEM8B TMEM92 TMT1A TNC TNFAIP3 TNFAIP6 TNFRSF10C TNFRSF11B TNFRSF19 TNFRSF1B TNFRSF4 TNFRSF8 TNFSF10 TNFSF13B TNFSF15 TNFSF18 TNNC1 TNNT1 TNNT2 TNS4 TNXB TP53TG3 TP53TG3C TP53TG3D TPD52L1 TPK1 TPM2 TRABD2A TRDN TREM1 TRERF1 TRHDE TRIM17 TRIM29 TRIM47 TRIM55 TRIM9 TRIML2 TRO TRPA1 TRPC4 TRPM6 TRPS1 TRPV3 TSKS TSLP TSPAN10 TSPAN11 TSPAN12 TSPAN15 TSPAN18 TSPAN33 TSPAN7 TSPAN8 TTC39C TUBA8 TULP1 TUSC2 TWIST1 TXK TXNRD2 UGT1A6 UNC13A UNC13D UNC5A UNC79 UPB1 UPK1B USHBP1 UST VAMP8 VANGL2 VASH1 VAV3 VCAM1 VCAN VDR VEGFA VEGFD VIPR1 VLDLR VNN2 VSIG1 VSIG2 VSNL1 VSTM4 VTN VWA5B2 VWDE VWF WDFY4 WFDC1 WFDC3 WNK4 WNT2 WNT5A WNT5B WSCD1 WT1 WWC1 XDH XG XKR9 XPNPEP2 XYLT1 YPEL1 ZBTB16 ZC3H12A ZC3H12B ZCCHC24 ZFHX4 ZMAT1 ZMAT4 ZNF239 ZNF334 ZNF365 ZNF366 ZNF415 ZNF439 ZNF454 ZNF521 ZNF558 ZNF560 ZNF608 ZNF620 ZNF704 ZNF711 ZNF792 ZNF844 ZP1 ZPLD1

Column: pgen.1008538.s023.xlsx-Sheet1-GENE; pgen.1008538.s022.xlsx-Sheet1-GTEx_eGene
Caption: variants in 6 cases (3 genes), and migraine-associated variants in 53 cases (35 genes) (**S6 Table**)  Significant colocalization of top GWAS SNPs with GTEx eQTLs.(XLSX)  Click here for additional data file
Genes (45): ADAMTS7 ADAMTSL4 ATP2B1 BCAR1 CARF CCND2 CNNM1 ESYT3 FAM117B FHL5 GGCX GJA1 HAPLN3 HHIPL1 HPSE2 ICA1L IL6R ITPK1 JCAD LDAH LIPA LRP1 MAP1LC3B MFGE8 MORF4L1 MRAS MRPS21 MRPS6 NBEAL1 NGF NOA1 NOC3L OSR1 PHACTR1 REST RNF213 SLC24A3 SUGCT TBC1D7 TCF21 TIGAR TSPAN2 TWIST1 UFL1 ZCCHC14

Column: pgen.1008538.s022.xlsx-Sheet1-GWAS_reported_gene_s
Caption: locus-wide posterior probability threshold of 0.7 (PP.H4.abf) in 93 variants at 53 gene loci (**S5 Table**)  Colocalization analysis of 4 vascular GWAS trait associations and 3 arterial GTEx eQTL signals.(XLSX)  Click here for additional data file
Genes (17): ADAMTS7 CARF CFDP1 FGF6 HDAC9 HHIPL1 HPSE2 IL6R ITPK1 LIPA LRP1 MRAS PHACTR1 PLCE1 SLC24A3 TCF21 ZCCHC14
